Source: Rummagene, which extracts columns of genes from supplementary tables. Genes are given as human symbols even where the study used another organism, and not in the table's order.

Genes (8): CDKN2A, DLAT, DLD, FDX1, GLS, LIAS, LIPT1, MTF1
Column: JIR2022-2756611.nxml--Cuproptosis_gene
Caption: > 0.4 and p value < 0.0001, fifty-five cuproptosis-relevant lncRNAs were determined in LUAD (**Table 1**)  Fifty-five cuproptosis-relevant lncRNAs in LUADMTF1FDX1LIASDLDDLATGLSLIPT1CDKN2A

Paper: PMC9587678
